Paper: PMC12160113 (part 1 of 3)
Source: Rummagene, which extracts columns of genes from supplementary tables. Genes are given as human symbols even where the study used another organism, and not in the table's order.

Column: 12931_2025_3180_MOESM2_ESM.xlsx-Table_S5-Table_S5_Common_and_unique_differentially_expressed_genes_in_COVID-19_and_IPF_neutrophils
Genes (893): DLST, FANCL, CXorf65, CXCL2, ELMO2, PIK3CB, GGNBP2, SLA, TP53BP2, UBE2A, DSTYK, FAM13A, STK16, MACIR, ACER3, TRIM25, PCF11, TMED5, LACTB, PUS10, DENND6A, POU2F1, TENT4B, STK17B, RELL2, PURB, AZI2, CPEB4, NT5DC3, SNX14, ARFGAP3, RASSF5, GRINA, CNOT8, MYH7B, BBS4, PIK3IP1, IL1R2, F5, HERC3, KIAA0232, GDAP2, NECAP1, PAPLN, SUCO, CREG1, CYP2R1, MINDY2, NLRC5, SLC15A4, KPNA4, AP3S1, ACSL1, DNAJC5, RBBP6, RIT1, ITGAM, H2AZ1, OTULIN, PCNX1, PHAF1, NRAS, RCHY1, RNF11, KMT5A, TMEM170B, CLSTN3, TENT2, TOM1, DCP2, PPP1R12A, PGK1, AGTPBP1, AVL9, NCLN, TNPO3, KLF5, TANK, RALGAPA2, MAFG, RNF168, TPD52L2, HSPA13, SLF1, USP38, MRGBP, PTK2B, C9orf72, FAM107B, CCNT1, FGD4, SLC19A2, NUP153, CHD4, LONRF1, TGFBR1, SFT2D1, AFF4, DCUN1D3, ZC3HAV1, MCTP1, UBE2F, APBB3, REST, ERBIN, CYRIB, RNF24, ETF1, PHF13, CARS1, SMCHD1, LCOR, GALM, HECA, S100A6, ARL5B, SCO2, FCHSD2, SRSF9, ANKRD12, ITSN2, MAP3K2, PIGA, LIMK2, SERINC1, HK3, CLN3, ENTPD1, MYH10, ANXA1, JMJD6, PFKFB2, RBM33, FBXO9, CALM1, PAN3, ANKHD1, FBXO28, PTEN, KIF21B, SESTD1, SAR1A, LYVE1, KLHL28, TNKS, TET3, PKD2L2, ZNF276, RAF1, LEMD3, ATG4D, OGA, IRAK2, IL6ST, PLEKHA2, USP16, TSC22D2, ACOT9, UBE2J1, HEXIM1, NFKBIZ, ADORA2A, TENT5A, BLTP1, QSOX1, RLIM, SRBD1, CLEC5A, TAOK1, CD59, YWHAZ, ZDHHC20, FERMT3, ID2, FHIP1B, OMG, FRMD4B, RNF10, DCUN1D2, RAP2C, CHD1, YKT6, PDK3, SFN, P2RX1, CDADC1, ATXN7, SLC25A13, SRPK1, BRI3, PCMT1, FCAR, RELCH, CCAR2, FBXL5, EMC4, RALGAPB, KDM3A, POGZ, OSBPL9, KIF1B, YOD1, TSNAX, EIF2AK2, EDEM1, WSB1, UTRN, SERP1, LPP, CYB5D1, CCDC85C, SYS1, DERL2, ERMN, RAVER2, HEATR5B, KIAA0825, PSMD6, RNASEH2C, DCTN4, ATP11B, EIF1, MYSM1, RAB1A, SMAD4, TRDMT1, RSBN1, LSMEM1, WDFY2, CLASP1, RCOR1, DMXL2, SLC18A2, SAMSN1, RAB24, SRSF2, WTAP, RAD23B, SLC37A3, ZNF24, MARCHF6, ZBTB11, B3GNT5, POFUT2, TXNRD1, MBTD1, ELL2, MCM9, NOL4L, YTHDF3, ZNF292, KCMF1, MAPKAPK2, XRRA1, SKIL, NIN, ATP2B1, BTBD19, RAB43, SMIM14, FEM1C, ANGPTL6, ANKRD10, USF3, RLF, CKAP4, GLS, VPS54, DNTTIP2, RASA1, WAPL, C4BPA, PGAP2, NTNG2, RBM7, ZFAND5, CLEC7A, SCARF1, TUG1, NBN, DHX36, ZNF417, ZNF708, ARAP2, GNA13, MTHFD2, RIOK3, FHIP2A, CD2AP, RBPJ, TMSB4X, COPA, C1GALT1, MBNL1, PATL1, PAFAH1B1, PPM1A, CCDC93, USP35, STX11, LNPK, MYNN, CCNL1, MTF2, KDM7A, ATP11A, EFR3A, SLC49A4, CHD7, RRAGB, GCNT7, SLC22A4, PLIN4, CLEC4E, CTBS, SLC30A1, PKN2, BCL6, DYSF, UBR2, ACAP2, MCTP2, FASTKD5, PSTPIP2, XRN1, MTF1, MAPK6, NUFIP2, ACP6, BNIP2, LNPEP, ELF1, SLC25A25, PPFIA1, RANBP9, ABCA1, STRAP, SNX12, ENY2, CNIH4, JMJD1C, CD46, PGPEP1, CTSD, HYCC2, CSNK1G1, STAM, IFNGR1, TRIM33, PPP1CB, DRC8, FNDC3B, CBX3, PDZD8, GPR107, CLTC, ZMYM2, DCAF10, C1orf52, EMB, AZIN1, GPATCH2L, KLHL2, PHTF1, CDKN2D, DENND3, YPEL5, HERPUD1, USP33, NFIL3, ANKDD1A, R3HCC1L, BCL10, RNF139, HIF1A, ROCK1, NR2C2, RAB21, GRPEL1, TMEM167B, ATXN7L3, UBXN7, NFRKB, APH1B, KLF6, HNRNPA2B1, HAPSTR1, NBEAL2, CD164, VCPIP1, EXT1, TFDP1, SPAG9, FBXW7, LDHA, HOOK3, CTRL, CORO7, CCDC17, ZNF493, ZBTB7B, TTPAL, ZNF800, LRRC42, REPS2, UBL3, PHF21A, SEC24B, USP32, C4orf46, CHMP2B, ZNF394, DNAJC3, DCP1A, FAR1, STXBP3, SNX21, LYSMD3, ROCK2, FAM217B, KCNAB3, ADGRG3, RBP5, DDX3X, GRIP2, ANXA3, ZNF655, MAP1LC3B2, PELI1, OAT, ZNF281, FNIP1, CAPG, ARG1, VASP, CAST, ARPP19, CAPN7, ITPRIP, TNFSF8, ASPH, PHIP, DYNLT4, TNRC6B, CREBRF, LTB4R, USP15, LSM14B, MTMR6, ANKRD50, PTPRE, ATF4, SAMD8, HNRNPM, ENSA, SEC22B, SMU1, TMED1, ECHDC3, SNIP1, SMAP1, BBX, HIPK1, PRR7, STOM, RNF149, TMX1, TLR2, CSGALNACT2, GPD2, CIMIP2A, DDIT3, SLC26A8, PLEK, GRB10, RPS6KB1, RNF175, PROK2, TXN, RNF38, RBM39, SPAST, TNFAIP6, ABHD13, INO80D, TNPO1, PIP4P1, HNRNPLL, CLN5, CORO2A, SRGN, AP5B1, EIF4E3, CNOT11, RNASEK, RNFT1, ARIH1, ZNF516, CNOT6L, NFE2L2, B4GALT5, ITCH, SYCP2, WDR37, ZNF117, RAB8B, NAMPT, C8orf58, SBNO1, CDC42EP3, SLC35B2, MAP3K1, KLHL18, CD44, USP3, TRPS1, TRAPPC10, C6orf62, FAM13B, PSMA6, CASP10, CBX4, TNKS2, CHMP1A, MMP9, MAP2K6, RNF19A, WDR26, SOS2, SLC36A4, IFI44L, ARID4B, ARK2N, ITIH4, PPP1R15B, AKIRIN2, STK17A, BRD2, ANKRD28, CHD2, ZBTB43, ZSWIM6, ZBTB21, SCYL2, MAP3K5, TTC21A, KCND1, CEP170, UBE2H, RTN4, STIMATE, PXYLP1, PHACTR1, GMFB, POMP, TBC1D7, DDX60L, PARP16, KLF3, ELF2, SNX13, TRPT1, CACNA1E, NOP2, C1D, HNRNPL, TK2, NDST2, PSME4, LRWD1, ABCA2, ADAM9, GTPBP1, MTMR3, STIM1, LAPTM4A, CAMKK1, IL18R1, PPM1B, PLAA, SOCS4, NBPF10, PHACTR2, USP25, HMGB2, DIP2B, CDK17, TNFRSF12A, ZDHHC3, MAP1LC3B, ASPRV1, FRS2, EAF1, NFKBIE, COPB1, AGFG1, CUL4B, TOMM40L, S100A9, MPP7, SEMG1, TLE4, ZNF44, RELT, HORMAD1, PLK2, STRN3, ABI1, FBXO33, ERLIN1, IL4R, GOLGB1, DNAJC13, FAM8A1, SMURF1, NOAZFP, SH3GLB1, ZDHHC2, SLC3A2, KDM5B, TPM3, TDRD7, DNAJA2, DLD, MARCHF5, PPP2R2A, MSL3, CDV3, IQSEC1, EIF4G3, DGKD, CYLD, GADD45B, UGCG, SNTB2, TRIM22, DERL1, ITPRID2, IFI44, TOR1AIP2, PAG1, KPNA3, GPR65, SAMTOR, KDM1B, ZNF581, RCOR3, DIAPH2, SLC12A6, VAMP5, UBR5, TBC1D8, GLA, UPP1, ADPGK, ZNG1B, EPB41L5, ZXDC, FOXJ3, TAB3, RASA2, ING3, CCDC71L, MAN2A2, JAK2, BAIAP2L1, TMEM132A, RSL24D1, DYRK1A, KDM2A, TMED7, PLSCR1, ZC3H12A, SMG1, SLC25A3, SPRTN, ALKBH4, ZNRF2, LRRFIP2, NFKBIA, PPP2R5A, MKLN1, ARHGAP24, STX12, OXSR1, SETD2, NCOA7, RBMXL1, ZNF12, IVNS1ABP, SNRK, TLK1, MKRN2, NAPG, SASH3, TES, CBL, MEF2A, CPEB2, GNAI3, ZC3H15, RALGPS2, WDFY3, TPST1, SVBP, SHOC2, PPP3R1, MASTL, RABGEF1, KPNA1, MORF4L2, MYBPC3, VPS37B, PHF1, GYG1, CC2D2A, MED13, ARLN, TENT4A, TG, GADD45A, RAB32, CD83, MBOAT2, LMTK2, PNPLA8, CSNK1G3, TRIB3, AKAP8, AKAP10, CPEB3, ATP6V0B, GPCPD1, ZDHHC17, PHC3, ETV6, RPP14, SYAP1, SLC16A6, ATG2B, MYLIP, TMEM185B, BLTP3B, RREB1, MBOAT1, SPPL2A, PER1, DENND1B, CLK1, ATXN1L, KLHL15, PRDM10, ARHGAP12, ZNF700, MARK3, GATC, EDN1, MICU2, ZNF81, ADD3, VAV3, EBLN2, TMBIM4, STRIP1, GADD45G, KCNK7, ABHD5, EIF5, OPA3, FAM168B, CHUK, QKI, E2F3, UBR1, PXK, RNF169, MED30, NCAPH2, SH3BP5, FBXO38, THUMPD1, RICTOR, VPS39, GPR160, SP3, SPOPL, PPP1R2, JAG1, CDC73, SLC22A15, RB1CC1, LY6E, SLC9A8, ANAPC4, INPPL1, CSAD, GAPDH, VCP, SUDS3, CCSAP, IRAK3, CPD, MDM4, APH1A, WASHC4, SREK1, GPR141, ANXA7, PELI2, SELENOT, AFF1, FBXW2, FOSL1, ZC3H7A, SLC44A1, B3GNT2, DPYD, SLC38A2, VPS13B, RHOT1, IRGQ, MTMR4, FNDC3A, UVRAG, NECTIN2, HDAC4, PPP2CA, NME8, RBMS2, RNF138, REC8, BLOC1S2, ZNF473, ARGLU1, PPP2R5E, TFRC, MCEMP1, CACUL1, FOXO3, LRRC70, CTSK, RNF103, BLOC1S6, PARP14, RBSN, ACVR1B, PIKFYVE, TRPM2, MAPK14, KHNYN, PALS1, PAFAH1B2, COQ10B, MIER1, WDR41, AP1G1, UBXN4, ARF4, SWT1, ZCWPW1, EXOSC4, VAPA, METTL22, RNF111, ADAM17, BAP1, RAB3GAP1, ZNF414, FOXN2, DYNC1LI2, TWF1, SRA1, STXBP5, REM2, VPS9D1, CR1, SSH2, CGRRF1, PPP4R2, RHBDF2, CYB561D2, HEBP2, CLEC4D, EPG5, USB1, SMARCD3, GCH1, MAP2K3, SFPQ, C2orf69, S100A8, SCN1B, PFKFB3

Column: 12931_2025_3180_MOESM2_ESM.xlsx-Table_S5-Unnamed_1
Genes (1519): DUSP5, MXD3, ZMYND15, ZNF250, ATRX, BCL3, ZNF639, FUT4, VILL, VEGFA, CYP4F12, AP3B1, YME1L1, SMARCB1, ESCO1, UTP18, TRIM14, OARD1, RO60, RAB5IF, OSM, KDM3B, HBG2, GK, CCDC157, RELB, C18orf32, SMIM3, EED, PARP12, RTF1, IDI1, SREK1IP1, PPIL4, LIN54, USP8, SLC4A5, ZNF267, USP42, ZNF326, GCC2, SNAPC1, TOE1, TIMM10, NRIP1, USP18, INTS12, THUMPD3, ZNG1F, KPTN, PANK3, IFT20, TMEM9B, LUZP1, TUFT1, METRNL, BIRC3, L3MBTL3, HELB, SIPA1L1, BATF2, TMEM131L, RNF31, CNOT7, TRA2B, PLEKHG2, DPP9, MATR3, LTB4R2, PDCD4, DGCR8, JDP2, TOGARAM1, BBIP1, VEZF1, ZNF608, DNAJC25, MAP3K8, CYCS, ZNRD2, SCFD1, OLAH, MAT2A, ARL8A, RMC1, ST3GAL1, CDH23, ITPR2, TRAF6, C11orf58, C10orf105, MFSD2A, TCOF1, SMARCA5, SNAPC5, NCOA3, ANKRD22, EIF6, PRPF38B, SMNDC1, SHKBP1, WDR91, AMFR, TRIP12, AFG2B, UBN2, SCARF2, UCP3, LAP3, NSMCE2, JUN, RIN3, CUL2, RIC8A, WARS1, COMMD4, PDE2A, ARFGEF1, TRMO, CRBN, SGTB, ATP2A2, ZNF319, PATL2, RGS1, BCL9, PTPN23, TTLL4, EZR, SAT2, GBF1, CCDC174, VAMP1, ZNF92, HELZ2, ADAM15, HMGCS1, LOXL1, PGS1, CEMP1, ABCC2, TMEM127, DNAJC2, ATP13A3, RFC1, SIGLEC1, DEDD, EIF4H, RUBCNL, GGT1, TMEM123, TMEM120B, NCOA2, LSG1, OTOF, CHLSN, ASXL2, SOD2, ZPR1, HNRNPH3, PLEKHG6, STIM2, IRF5, GFOD1, HERC5, RRAGD, EPHA1, BAK1, BABAM2, PDK1, PHLDA1, BAZ2A, ARL6IP1, CRY1, HSPA5, CSNK1A1, ANKRD33B, MFSD12, SAP130, VDAC2, LRRN1, MAP3K13, IL18BP, NMD3, IFIH1, HERC6, SLC9A6, HUS1, FBXL18, BTG1, DDHD1, CLINT1, ENTPD4, EEIG2, MT2A, GK5, PLEKHM2, RSRC2, SDF2, NFAT5, LYRM2, FFAR2, RNF19B, GNE, UBE2Q1, BID, NXT2, RAP1GAP, EIF4A3, PWWP2B, SLC23A2, FCGR1A, VAT1, UFD1, STAT5A, EML2, CDC42BPG, SDHAF3, CXCL8, MAGOH, TP53BP1, CRACR2B, WDR43, BICRA, ZFAND6, ZNF669, TFG, EPM2AIP1, DAPK3, TGS1, HSPA4, DOT1L, YTHDF2, ZNF277, ANKFY1, APOBEC3G, KANSL2, INHBB, DTNBP1, SSH1, ZCCHC24, SLMAP, ZBTB7A, PTPN22, KY, USP9X, CRK, EHD1, NFE2L3, KMT2C, ESRRA, CDK9, CDK16, SLC2A14, ZNF787, ACBD3, MBD5, ERLIN2, TMEM208, USPL1, CLIC4, CNNM4, TAPT1, DBN1, NR1D1, CLN8, NR1H2, HELQ, NAA50, OPLAH, FBRS, DHX9, TESK2, HCAR3, ARMCX3, TM2D2, LIMS1, LRCH3, PSMD7, RIPK3, SUPT6H, AKIRIN1, ZEB2, TRIM13, UPB1, CMTR1, CLCN7, KDM4A, ITPKC, NIPA2, WHAMM, SIAH2, USP47, NFX1, TMEM184A, HNRNPH1, BST2, PPFIBP2, MPHOSPH10, RNF40, CCRL2, BMPR2, HSPA9, GNG2, WDR55, RBM27, ZNF408, WDR45B, ARID2, PLEKHB2, MED28, ADAR, CHD9, MFN2, VPS26A, MEF2D, PLCL2, PLTP, SCAF8, CXCL6, CEP68, DCUN1D4, B4GALT3, DDX18, CITED2, KCTD10, EIF3I, CCSER2, CDKN1A, TMCC3, GGA1, CREM, PNPLA6, TMEM65, TFEC, PDE4A, PPP1R15A, EXOC8, RAB3GAP2, GOLGA2, NF1, FAM209A, PSMD12, IFT56, EP300, SAP30, SLC7A5, SUB1, TM2D3, TRAFD1, BATF, CHIC2, MFAP3, BLOC1S4, PNPLA1, ABRAXAS2, LONP2, AAK1, LARP7, CXCR4, DOCK2, BCL2A1, FLT1, EIF4G1, APOL6, RNF185, MMADHC, AGO1, LATS2, TMEM126B, PMAIP1, STAG3, ARMC5, CABLES2, GTF2F1, ORC4, MFN1, SNTB1, CITED4, CD24, NXT1, SLC36A1, MT1X, ZNF805, ISG15, TXNL1, GBP2, TACC1, PEAK1, UNC45A, FAM241A, PDE12, RELL1, GPR132, MED13L, RYK, TIPARP, PSD, E2F2, MFSD1, BRCA2, DHX8, SLC35B1, PLAGL2, EPAS1, GCC1, REL, FOXO3B, NDUFA5, TAF5, CEP95, ZNF552, DESI2, FANCA, MUL1, PPA2, SEC22C, NR1I3, ZBTB1, SESN2, FBXO6, CEP97, DRAM1, INSIG1, G0S2, ZCCHC14, HEXA, SERTAD2, CHRNE, RNF144B, TLK2, CASP1, PIK3AP1, CBX8, PEX2, MICAL3, DNMBP, RILPL2, RIC1, PIP5K1A, SMURF2, DEK, CREB3, DENND1A, RUBCN, ZBTB33, BMAL1, ZMYM5, PTPN7, MICAL2, ABHD2, GRAMD1B, LRFN1, DDX28, SYNCRIP, ZNF222, PARP6, CIMAP1B, TNNI2, MIOS, RCC2, WHRN, AKAP13, CNST, KLHL36, NEIL1, PPP2R5B, ATG7, MED26, UNK, PSME2, BEND7, ACTR8, ANP32E, GMEB2, SENP5, MGAT4B, SEC24A, ZBTB17, SHFL, COPS4, MAU2, ELK4, SIPA1L2, SOCS5, VPS18, IFIT2, SPACDR, EFCAB12, MR1, CST7, INTS4, SIAH1, RSAD2, TIMM17A, SRSF7, RNF213, LGALS8, RFX3, SP4, VTI1A, B4GALT1, PIK3R2, SLC25A28, IRS2, TAF2, SH3GL1, C17orf107, SAMD4B, INIP, ENTPD7, CARD16, MIER3, STK26, BRD4, MEX3C, DDX21, TDRD9, MOV10, SPRED2, VDR, DDX60, MRPL16, TEC, NUP98, RPH3A, KBTBD2, ZNF230, IFITM3, WDFY1, GNPDA1, CHSY1, RBM43, ZDHHC18, GBP5, SENP1, TXLNA, GLI1, SP140, PTBP2, XAB2, CD69, NAIP, CD274, COG3, IL1B, UAP1L1, IL1RN, NAPA, TMEM70, MRPS15, BRPF1, PARP11, PSMD2, SP140L, NDST1, PNRC1, HCAR2, SEMA3B, PTP4A2, LUC7L2, NT5C3A, ABHD17C, LTN1, DNAJB11, TYW5, ATAD2, MIDEAS, FBXO42, ZFYVE26, LGALS3BP, PIWIL4, METTL23, CSRNP1, MRPL54, IER3, PTPN1, HPS5, MIIP, ACSL3, PRR29, TBC1D22B, ATP6V0C, MAPK1IP1L, UAP1, SPTLC2, MAD2L2, TXNDC11, MTRR, ALOX12, TPP2, CCNK, PDCL, HEXIM2, PRDM2, ECPAS, RPS9, SGMS1, EBP, ZNF324, DDIT4, RBM44, ILRUN, TMEM41B, TNIK, PFDN1, SOCS1, ZNF668, BLVRA, ABCA5, BACH1, PRKCE, MAFB, TOMM20, STAG1, PSMB4, SLC9A1, CHPF2, MACO1, UHMK1, BRF2, PDE4D, TTYH3, SLC51A, IKZF5, TICAM1, GUSB, IST1, TNFSF15, AQP9, ZNF207, ATG2A, PBLD, KMT2A, CD55, KIF24, FOSL2, DNAJA1, ICAM4, CCDC9, STAT1, CDC40, LMBR1L, OASL, EMC9, TDP2, LTAP1, GPN2, TNNT3, HYI, CDK12, ADCY4, PNPT1, GALNT14, CYTIP, XRCC3, C1orf162, B4GALT4, SUSD3, SEC16A, MTDH, LEMD2, WDR47, TASL, HP, GALC, XBP1, USF1, ZFAND2A, LDLR, PHRF1, UHRF2, SWAP70, HIVEP1, UBN1, ATL2, NAPB, TBC1D23, IFT57, BAZ2B, SERTAD1, PTX3, SCAND1, DCAF16, RABEP2, SLAIN2, MORF4L1, USP20, AMDHD2, SLC66A1, MTCH1, COIL, LHFPL2, PABPN1, GNL2, KANSL3, ABL2, MCOLN1, SRGAP2B, KDM5A, GET4, STARD3, HNRNPA0, RTRAF, ZFX, SCARB2, UBASH3B, FZR1, TPP1, ATG5, IFITM1, PIK3CA, SDE2, ZBTB18, AMBRA1, ARPC5L, ATP1A1, SRSF5, IPPK, SNRPB, TMEM62, CUL5, PRDM4, CCDC18, RFX5, GABPB1, OAS1, C18orf21, PJA2, DLG1, BRAT1, GOLGA4, SLFN12, TANC2, HECTD1, RRBP1, EOGT, ACBD5, RAB22A, CCT2, ADNP2, BTBD9, DOCK11, ST7L, TREX1, RIN2, KDM5C, ARID3B, ZNF644, HDGF, ZMYND8, HES1, ZKSCAN5, CCDC32, INSL3, ELK1, ZNF865, TMEM205, GTPBP2, CCNG1, TRIM69, SPG11, SETD7, EPSTI1, PPP1R3D, TSLIG2, ELOC, C3AR1, RBBP8, LIG3, GRIPAP1, CENPU, DYNLL2, MTMR14, SLC22A1, PELO, ACAT2, CDK5RAP2, ELL, ADNP, TENM1, SRPRA, PIAS4, ZNF672, KIF13A, HEATR1, ASPHD2, CREB3L2, GBP4, DCTN6, ZNF440, SMC5, BRMS1, RAPGEF6, HIPK2, HIC2, USP30, NPC1, IFI35, ARHGEF7, SYNE1, GPR68, MOB3C, SORT1, BORCS7, IQCN, GFPT1, PHF11, NOD2, GZF1, PPP2R1B, GTF3A, MX1, HBP1, XPO6, DUSP3, DENND4A, CASZ1, GALNT11, FANCI, RAP1GAP2, VWA8, SUSD6, HSDL1, FCHSD1, SIK1, OSGIN2, BRAF, CD14, RABEP1, PREX1, NCKAP1L, SGMS2, CYP51A1, SIRT1, PER2, PDE5A, DNAJC1, COMMD5, PANK4, RHOH, ZNF687, DDA1, GBP1, ABHD17B, FAF2, ADAM8, ASXL1, CNBP, RAB20, SEZ6, ARHGDIA, NAGLU, ZNF586, TOR1AIP1, TNK2, COL7A1, BZW1, MSL2, MLLT6, AKAP9, SLIT1, KLHL6, FUCA2, LIG4, MED14, KLLN, TRIM38, CSDE1, KAT2B, THBS1, CWF19L1, ZNF410, GABRR2, FOXP1, CALCOCO2, ANKS1A, CDK14, RNF7, RNMT, YTHDC2, CD7, DCAF11, PQBP1, MICALL1, CCL3, VRK2, EHD4, IFIT5, KLF9, HMBOX1, PIP4K2C, OSER1, SERF2, RIPK2, SMG7, BPNT2, DHX40, FYTTD1, FRYL, SEMA3C, MINK1, AIM2, RSRP1, IRF7, ARHGAP45, FCER1G, SLC35A2, TMF1, P2RY2, TASOR2, TRABD, SPATA2L, AGRN, OTUD4, TAF11, AMT, ALPK3, GPR84, RAB12, NSD1, KIAA1958, BRWD1, PIGH, ZFP91, ZMYM4, RASGEF1A, SNN, ATXN7L2, METTL21A, BPI, ANP32A, CNTRL, CRACR2A, IL1R1, PDP1, BTN2A1, IRF9, PLAUR, PIK3C2A, TBC1D5, GNA15, SLC26A6, ERI1, ZNF14, U2AF1, FBXO34, SLC25A32, UBE2L6, MARCKS, PIAS3, KGD4, JUP, LGALS12, NBPF14, IFI27, ZNF791, SREBF1, BAG4, KTN1, CLEC4A, PRRC2C, TMEM170A, PHF12, TMEM268, PRPF8, FBXO3, INTS6L, GIT2, MTHFR, DDX6, ADSS2, LOXHD1, TRAPPC9, HMGXB4, BFAR, SLC20A1, DACH1, CWC25, KLF10, G3BP2, CENPC, EIF3J, ZBP1, CHPT1, ATXN1, STAT2, PSMA4, CSF1, TP53INP2, NRDE2, NUP155, MFSD11, SYNJ1, DLG5, TAF8, VIRMA, NMRK1, XYLT1, PLIN2, ABHD16B, TAF5L, PLAU, ZNF136, NR4A1, SLC25A30, SRGAP2, SLC25A51, ZNF598, OSBP, HSP90AA1, CYP1B1, KAT6B, PPM1K, MIEF1, PHKG2, CUX1, KANSL1, ZNF431, HIRA, PTPN11, STAC3, CD177, NAXD, NET1, AFTPH, ICAM1, ZNF496, ABCF3, TGIF1, LMNB1, SLC7A11, KBTBD4, ZNF784, RIGI, PTPN2, CDK11B, TRAF1, CCNYL1, AHCTF1, POFUT4, ZNF628, APOA2, RIPK1, UBE2Z, FUS, DIABLO, MAFK, ZNF776, ARRDC2, NFYA, PML, ADM, ZFP36L2, CCDC85B, WDR20, SC5D, TMEM97, CHKA, TARS1, ZSWIM1, ZBED6, PPIF, ZNF564, NFKBID, LCOR, TMSB10, TNFSF13B, RAB33B, NRBP1, KAT7, GPAT4, SLC2A3, SERPINB8, QRICH1, ZNF821, ZNF296, CDC42EP4, TLR4, PM20D2, KAZN, BROX, STARD7, ZSCAN16, PRKCI, STX4, CXCL1, IFI6, ITGA1, MXD1, UBQLN1, GABARAPL1, IL33R, ATG12, LY96, CLEC1A, MON1B, AP4B1, NOTCH2, PDE1B, SAT1, IFIT3, TTBK2, WIPF2, NR4A3, PRKAR2A, ARHGAP5, MNT, QPCT, SPATA13, EML4, IL18RAP, FBXO30, HBS1L, ZNF318, CDYL, MAFF, CBX6, IRF2BP2, GPX3, ERO1B, OPA1, CEBPZ, ARID4A, MAPK7, SRI, ARID1B, SCAPER, ARL8B, NUP205, RPRD1B, TMEM131, SNX30, CLCF1, JOSD1, ATP6V1F, EDRF1, BICDL2, MYCBP2, IFI30, ZFAND3, EMP3, CCDC117, PCNX3, ECE1, SLC25A36, PATZ1, GAB2, ASB8, KLHL24, LAMB3, LRRC59, ARMC8, GBP3, TIFA, DIPK2A, DUSP2, USP6NL, ARID5A, SRSF6, DKC1, CSNK1D, STARD8, INO80, PTP4A1, POM121C, YWHAG, UBA6, EIF2AK3, MAPRE1, TAF7, UBE2S, CFAP45, POM121, COX17, PRKD3, DNAJB9, PKM, TAF1C, ABCG1, GJB6, KCTD7, CARD14, BLZF1, MAML2, SON, MINDY3, AP5Z1, EIF4A2, ANKRA2, KIF3B, CMPK2, ZNFX1, PLGRKT, ATG14, FAM110A, KMT2E, PARP9, N4BP1, ZNF100, DDX19B, MSMP, SPTY2D1, MECP2, LAMP3, ZKSCAN8, RP2, TRIM11, ZNF148, LGALS1, ISYNA1, NLRP3, TMEM119, MCFD2, PIK3R5, MYO15B, SLC66A2, PIM3, NTMT1, SLFN5, REXO1, RALGDS, GTF2B, CHCHD7, MMP24, CLP1, NDUFB9, SNX20, NFKB1, NFKBIB, FAM76B, CLASRP, TOR1B, IMPA1, RHOF, BCAS2, SNX16, LARP1, MSRB3, BIN3, MED15, TCF7L2, CHML, PDE4B, ERN1, CASP3, CRABP2, IL1RAP, UBE2E1, UCHL5, SPATA2, IER5, MTMR9, PIM2, PPP6C, PTS, PI4K2A, MAST2, VPS11, ITGB4, MOAP1, NSMAF, TIMM10B, TSPOAP1, VNN1, PIK3R1, SP100, NFKB2, AEBP2, TRIB1, OAS2, MEPCE, BCL7B, IRF1, ZNF697, PYGM, MVD, MRPL47, GUCD1, CHMP4B, EIF2D, HBEGF, NR1D2, TSSC4, ZNF407, SGSH, AREL1, DHRS1, DOCK4, THRA, RPS19BP1, KDM6A, KAT5, LYSMD1, CNP, SART3, NUP54, CXCL16, PHTF2, MED21, ZNF189, VHL, TRAF3, IL1A, RAB5A, PLIN3, ABTB2, SYPL1, SPPL3, SYCP3, UBR4, NOL6, QSOX2, XAF1, BTN2A2, PDRG1, SF1, PDIA3, KCNH7, RANBP2, EXOSC9, TENT5C, SLC5A3, C3orf38, ETS2, RAB14, RBM15, SBNO2, SLC71A1, NOD1, CARD19, LSM12, RSF1, PLEKHM1, TNFAIP3, TOP1, SMCR8, C2CD3, ERC1, KLHDC8B, CDK7, RYBP, SPIN1, SMTNL1, KIF5B, COG5, CCNG2, ZBTB37, WDR48, ASAP1, TSPYL2, SUPT5H, SELENOK, TRAF3IP3, STK35, ATP1B3, KLF4, OAS3, ATP6V1H, KCNJ2, KLF11, CCL4, ARID5B, ILF2, MRPS6, CUL3, RBM12, RTP4, DCAF5, CA4, TTC38, SUMO3, CDC42SE2, NICN1, STK4, DCAF15, THADA, ECD, MCAT, SPATS2L, SFMBT2, TBC1D15, UBAP1, EPC2, DARS1, SLC26A11, ZC3H11A, LONRF3, ZBTB2, ATAD2B, SMARCD1, MRNIP, TLDC2, FHOD1, ATOSB, PPP6R3, DDX49, NPC2, HNRNPA3, POLG2, HCST, ZNF350, AGO2, TREML2, TAF13, ADORA3, DDX41, NKAP, FAM110B, HMGA1, ETV3, CD63, IPO4, DYNLT3, TGIF2, STX17, PROSER1, PDPR, KYNU, ZRANB1, IFIT1, KPNA6, F12, KLHDC10, TRIM62, HELZ, TPMT, AURKAIP1, BIRC2, ZZEF1, PLP2, SRSF3, ARFGEF2, ZCCHC2, C1R, FRMD3, JARID2, RAB11FIP2, WAC, RABGGTB, CRY2, OSBPL2, JMY, TAF1D, ZNF684, MEI1, CEP44, RAB2B, HES4, UBE2G1, BLTP3A, RNF13, FUBP1, CEP350, ZNF7, NR4A2, XPR1, JADE2, TET2, GCM1, DNAH17, IP6K2, SQSTM1, SZRD1, IFRD1, FBXL3, EIF5A, TSPYL1, SLC43A3, BRPF3, ABCD1, SVIL, DHX58, KCNE1, SBF2, RPF1, SEC63, SELENOI, IFITM10, MAD2L1BP, MED29, SLU7, GLTP, MAP4K4, RELA, TRAM1, SLC2A1, SECISBP2L, RARS2, NAIF1, PLK3, FBXL12, MROH6, RAPGEF2, PI4K2B, OSGIN1, ZDHHC19, SF3A3, ING2, DBF4, DCUN1D1, COX14, BCLAF1, ISCA1, GATAD2A, NR2C2AP, PIK3CG, TREML4, COPS2, IL10RA, ATF3, CRISP3, ASH1L, CEP85L, C1orf122, SERPING1, ETV7, TBK1, YWHAQ

Column: 12931_2025_3180_MOESM2_ESM.xlsx-Table_S5-Unnamed_2
Genes (186): TMX3, MSL1, NEBL, ACSL4, STX16, RAB11FIP4, PPP4R1, SERINC4, TAF9B, PGLYRP1, UBE2D1, SERPINB1, SLC8A1, THBS3, GHDC, MEMO1, TTLL3, AKTIP, FAM120A, LEPROT, PLIN5, RABAC1, PYGL, CARS2, MEGF6, CYSTM1, DIAPH1, RALB, TRIQK, MIA2, GFOD2, GSR, CPNE3, ECHDC1, CDC42, RAP1A, SDHC, ACTR10, RHCE, MAN2A1, AGO4, ATF2, VCPKMT, GLCCI1, SF3B1, MIB1, TP53I11, CFLAR, SHC1, ZNF654, RB1, ADIPOR2, CLTCL1, CDK19, CMTM3, MTX1, LPAR2, TMEM272, PICALM, PECR, TRIM24, IRAK4, CDC50A, SPCS3, CEBPA, CAMP, RIPOR2, TMEM165, PPP3CB, ZNF106, LYPLA1, SKAP2, LPCAT2, CTSS, S100A4, POC1B, ACTR3, INTS6, HK2, ORM2, EPS15, CYB5R4, UGGT1, FBXL20, TLR10, LCP1, SLC11A1, EVI5, GCA, MEGF9, H6PD, EIF4G2, NRDC, VBP1, S100A12, TTN, C3orf62, KIAA0319L, PLEC, ALDH2, CYP4F3, PHC2, RAB31, CAP1, PTBP3, GOLPH3L, UIMC1, GMIP, NARF, GABARAPL2, OXR1, PDXK, GPBP1, LPGAT1, SULT1B1, RBMS1, CMTM6, NEK7, ATP2C2, CAPZA2, ROPN1L, PSMA7, SNX10, FAM91A1, RC3H1, SLC68A1, ALPK1, EXOC5, PSMA2, ZDHHC13, MKNK1, SNAP23, HADHB, MICAL1, MGAM, LAMP2, SERINC5, MAPK1, UBE2B, DHRS12, IPMK, ENO1, PIAS2, STAT5B, TEP1, APMAP, RTN3, POLI, VIM, BMX, SS18L2, LRRK2, SLC25A24, ARHGAP27, TPCN2, MMGT1, CAPZA1, SLC75A1, ABHD3, STRN, CCNDBP1, CD58, BTBD1, ARHGAP30, TSPO, DPH3, EGLN1, RPS6KA3, SMAD2, CAB39, TMEM87B, PDPK1, C1orf56, SH3BGRL, SETD5, GBE1, TCP11L2, LAMTOR5, CNEP1R1, PCGF3, HNRNPD, USP48, DPY19L3, ZNF652, ORAI2, ZNF354A

Column: 12931_2025_3180_MOESM2_ESM.xlsx-Table_S5-Unnamed_4
Genes (368): IPO13, SNRPD2, RPS24, PRR12, STARD5, CDK2AP2, ZNF706, P2RY10, MTERF4, PRPF31, EEIG1, XYLT2, FCER1A, RPS3, CD8A, CCL5, LAMTOR2, CD5, MPRIP, SAE1, LENG1, IL7R, HDC, CD6, EEF1G, PABIR1, EVL, FHIP2B, XRCC1, RPL19, KIFC2, SIGLEC7, RPL15, NOA1, TMEM109, ZNF664, CYB5B, CX3CR1, BCL7C, THBD, NAP1L1, CSTF2T, ITGB1, NDUFS7, CAD, NDUFS6, CCT3, RPL10A, IL2RB, RPL35, PRKACB, PTPRCAP, ZNF512, RPL11, MPZL1, SLC39A1, CAVIN2, LYAR, PLCG1, DDB1, NLRC3, CARMIL2, SSR4, PPIA, SMC1A, ST6GAL1, ZNF671, TPCN1, TIGD7, MLEC, TMEM214, ZNF227, PARP1, C5orf22, CDC42EP2, RPLP0, RPL36, RPS15, SPN, RPL23, LCK, P2RY13, RPL14, CCDC71, MPEG1, RPL5, CD3D, PDE6D, LAT, EDF1, RPL8, KLRB1, CD300LB, CD3E, SND1, THYN1, USP28, RPL18A, SELENON, CSF1R, NDUFB10, ZC3H13, CLK2, RPL4, CD247, FCMR, RPL18, DHPS, TMEM69, CRELD2, ST6GALNAC6, EIF3B, CTSW, MEA1, CIZ1, DYRK2, PRF1, FYN, PDIA4, CPSF1, GPX4, TCF7, NKG7, STMN3, SF3B3, MYC, CD52, MAP4K1, CD96, LZTR1, SSRP1, PTMA, TCERG1, ATP6V1C2, TUBB1, SPARC, SSBP4, CLN6, PCED1B, RSPH3, PEA15, RNF4, RPS20, CARD11, KLHL22, FMNL3, BTG2, RPS25, RPS27, EEF2, TBP, EIF3E, ZNF76, RPS28, LRBA, LEF1, PLOD3, DHX30, KLF2, RPL6, KHDC4, PLD3, TOPORS, CCR3, TAF6, RPS26, LUC7L3, RPL22, DDOST, NMRAL1, DNMT1, POLR3H, ZNF830, RBM4B, NOP53, ALDH9A1, EXOSC10, KLF12, MRPS34, TCF3, GATA2, CRTAP, IGSF6, FBL, OST4, LXN, GNLY, SLAMF6, ITPR3, H1-10, PLXND1, LDLRAP1, NUP214, RACK1, SEPTIN1, ZC3H7B, RBM14, PYGO2, GIMAP7, CZIB, MRI1, RASGRP1, RPL13A, TGFBI, PDCD11, TNFRSF10C, CXXC1, CCT7, TLE5, CD2, TMX2, ADGRG1, MCM5, NUP188, EPN2, TRMT2A, RPL12, UBXN11, ZNF174, RPS7, UXS1, MAP7, GIMAP1, PRPF39, SRP68, SEL1L3, GIMAP4, MESD, ZNF845, SNRPD3, NGRN, RPL32, YPEL1, PYCR2, AHSA1, ZNF875, RPL30, CD27, RPS5, FAM78A, RPL35A, POFUT1, ACD, RPL13, RPL27A, OBSCN, ELAC2, CXCR2, SRP72, LRP1, RPLP1, COPS7B, CMTM1, CHMP7, LBH, RUSF1, RPS6, DENND11, AHNAK, TMED10, EEF1B2, LTBP3, REX1BD, PCED1A, GCN1, CLEC9A, LILRA2, BIN1, RPS16, TSPEAR, RPS4X, RPA1, TSHZ1, DOCK10, SPRYD3, BCL2, ALAD, DDX23, TIPE2, TC2N, ZMYND11, TBCA, CALM3, BBS1, ODF2, SIGLEC10, MRFAP1L1, STT3A, RPL3, SIGMAR1, NUTF2, CCR7, LDHB, ZNF146, MAD1L1, SLC38A1, GIT1, VAC14, IL27RA, SMARCC2, PABPC4, CDC25B, MS4A1, BCL9L, MDH2, DCAF7, NUP210, EIF3D, COMMD9, CCDC92, DPP7, CLU, PLXNB2, CCNE2, ANXA6, ZSCAN18, PDIA6, DPF2, STING1, ZNF701, TUFM, ACO2, PPP1R7, EIF3A, ECH1, RPL7A, RPL29, MEF2C, MAN2B2, RPS8, CAPN15, UBE2G2, EIF3F, PRPF19, LEPROTL1, KRTCAP2, WRNIP1, NRGN, RAMAC, EIF3L, RPS11, NUP62, PPM1G, ZAP70, SFXN3, EIF5B, HNRNPR, ZNF395, TESPA1, COQ9, NMT1, RPS2, RPL26, LILRA1, PRMT1, CPVL, RPL7, KIAA1191, RPL23A, PDCD2, TRIM44, RAN, MAP3K7CL, GIMAP6, MED1, METTL17, EPRS1, PIGT
